Paper: PMC8793859
Gene lists read by software from the paper's tables and supplementary files (Rummagene). Names were converted to human gene symbols, whatever the organism studied; row order is not kept.

Column: fgene-12-795034.nxml--Genesymbol
Caption: It was worth noting that ten genes were downregulated in the three cohorts consistently (**Table 1**)  The common genes identified in the microarray dataset GSE48149, GSE76808, and GSE81292logFCABL2IL6IRF1LIFLMNAMMP19MT1FPELI1PTGS2TIPARP
Genes (10): ABL2, IL6, IRF1, LIF, LMNA, MMP19, MT1F, PELI1, PTGS2, TIPARP
